Source: Rummagene, which extracts columns of genes from supplementary tables. Genes are given as human symbols even where the study used another organism, and not in the table's order.

Genes (13): TNF IL2 IL6 MMP3 HGF ADAMTS13 IL18 MIF SFTPD FAS CD44 IL4 IL13
Column: ajplung.00218.2020.nxml--Unnamed_0
Caption: content, histone concentration, protease activity, and levels of pro- and anti-inflammatory cytokines (Fig. 2; **Table 4**)  Cytokines detected in BALF from patients with CFADAMTS13CXCL8/IL-8sFASL (soluble FAS ligand)GM-CSFIL-13IL-2IL-4MIFCCL4/MIP-1 betaOsteopontinTNF-alphaCD44FASG-CSFHGFIL-1 betaIL-12 p70IL-18IL-36 beta/IL-1F8IL-6CCL2/MCP-1CCL3 MIP-1 alphaMMP-3SP-D

Paper: PMC7792680
